Paper: PMC12023276
Gene lists read by software from the paper's tables and supplementary files (Rummagene). Names were converted to human gene symbols, whatever the organism studied; row order is not kept.

Column: fphar-16-1519383.nxml-TABLE_1-Gene
Genes (8): CYP2C9, CYP3A5, PTGS2, ABCB1, NR1I2, P2RY1, ITGB3, P2RY12

Column: DataSheet1.xlsx-Table_S1-Unnamed_4
Genes (7): RUNDC3B, CYP2C9, NR1I2, CYP3A5, P2RY1, ABCB1, ITGB3
